Paper: PMC12807863 (part 2 of 3)
Source: Rummagene, which extracts columns of genes from supplementary tables. Genes are given as human symbols even where the study used another organism, and not in the table's order.

Column: 41588_2025_2449_MOESM4_ESM.xlsx-S5-Protein_group_1_green
Genes (661): ABCA2 ACSL1 ADAM15 AGRN AGRP AGT AGXT AHCY AHSP AIF1 AKR1C4 ALDH3A1 ALPI ALPP ANG ANGPT1 ANGPT2 ANGPTL3 ANGPTL4 AOC3 AP1G2 AP2B1 APOA1 APOE APOH APOL1 APP ARF6 ARG1 ARG2 ARL13B ARSA ARSB ART5 ASAH1 ASAH2 BAG3 BAG4 BAG6 BAMBI BCAN BIN2 BIRC2 BLNK BLVRB BRSK2 C1QA C1QBP C1R C1S C2 C3 C4BPB C5 C7 C8B C9 CA11 CAMKK1 CASP1 CASP4 CAT CCAR2 CCL15 CCL16 CCL17 CCL23 CCL27 CCL3 CCN1 CCN3 CD109 CD14 CD163 CD207 CD22 CD226 CD34 CD4 CD40 CD46 CD55 CD59 CD69 CD84 CDCP1 CDH5 CDHR2 CDHR5 CDK1 CDKN1A CEACAM8 CEBPB CES1 CES2 CFB CFD CFH CFHR4 CFI CHAC2 CHMP1A CHMP6 CHRM1 CINP CIRBP CKB CLEC3B CLEC4A CLEC5A CLIC5 CLINT1 CLPS CLU CNTF CNTN1 CNTN2 CNTN5 CNTNAP2 COCH COL18A1 COL2A1 COL5A1 COMP COMT CPA4 CPB1 CPB2 CPM CR1 CR2 CREG1 CRH CRHBP CRHR1 CRIM1 CRISP2 CRISP3 CRKL CRLF1 CSF1 CSF1R CSF3 CSH1 CST7 CTF1 CTLA4 CTSE CWC15 CXCL14 CXCL5 CXCL6 DAB2 DBH DCC DCTN1 DCTN2 DCTN6 DDC DDI2 DDX39A DGKA DGKZ DIABLO DKK1 DKK4 DLL1 DLL4 DNAJA1 DNAJA2 DNAJA4 DNAJB1 DNAJB14 DNAJB2 DOK2 DPY30 DRAXIN DSC2 DSG2 DSG3 DTYMK DUT EEF1D EGFR EGLN1 EHBP1 ELN ENO1 ENO2 ENO3 ENPP6 ENPP7 ENTPD5 ENTPD6 EP300 EPO ERBB3 ERN1 ERP29 EVPL EZR F10 F13B F2 F2R F3 F7 FABP4 FABP9 FARSA FBLN2 FBN2 FCAR FCER2 FCN1 FCN2 FCRL2 FES FGA FGF12 FGFBP1 FGR FKBP1B FKBP7 FKBPL FLT1 FLT4 FN1 FSTL1 FTCD FUS FUT1 FXN FYB1 FZD10 FZD8 GALNT10 GALNT2 GALNT3 GALNT5 GALNT7 GAPDH GART GAS6 GAST GBA1 GCHFR GCNT1 GGH GH1 GH2 GHR GHRL GLB1 GLO1 GM2A GMPR2 GNE GPD1 GPI GPR37 GRAP2 GSR GSTA1 GSTA3 GSTM4 GSTP1 GSTT2B GUSB HAGH HBQ1 HBZ HDGF HEG1 HEPACAM2 HGF HGFAC HGS HMBS HMOX1 HMOX2 HNMT HNRNPK HNRNPUL1 HPSE HRG HSD11B1 HSD17B3 HSPA1A HSPA2 HSPB1 HSPG2 HTRA2 HYAL1 HYOU1 ICAM4 ICAM5 IDO1 IDUA IGDCC3 IGF2R IGFBP1 IGFBP2 IGFBP3 IGFBP4 IGFBP6 IL10RB IL11 IL15 IL1RAP IL20RA IL32 IL33R IL34 IL36A IL36G IL36R IL4R IL6ST IMPACT INPP1 INSL3 ITGA5 ITGA6 ITGAV ITGAX ITGB1 ITGB1BP1 ITGB5 KDR KIT KLK10 KLK12 KLK13 KLK14 KLK6 KLKB1 LAG3 LAMA1 LAMA4 LAT LATS1 LBP LCAT LCN2 LDLR LDLRAP1 LEFTY2 LEP LEPR LGALS1 LIFR LIPF LMNB1 LPA LPCAT2 LPL LRP1 LRPAP1 LSM8 LTA LTB LTBP3 LTBR LY96 LYAR LYPD1 LYZL2 LZTFL1 MANF MAP3K5 MAP4K5 MASP1 MBL2 MERTK METAP2 MFGE8 MGLL MINDY1 MITD1 MMP10 MMP9 MPI MPO MSRA MTHFD2 MTHFSD MTR MYH9 MYL4 NAAA NCAM1 NCAM2 NCAN NCLN NCS1 NDST1 NECAP2 NEO1 NFASC NHERF1 NID2 NMI NMT1 NOS1 NOS2 NOS3 NOTCH1 NOTCH2 NOTCH3 NPDC1 NPL NPM1 NRCAM NRGN NRP1 NRP2 NTRK2 NTRK3 NUB1 NUMB OSM OTUD7B OXT PAEP PAFAH1B3 PAFAH2 PALM3 PARK7 PCBP2 PCDH1 PCNA PDCD6 PDGFA PDGFB PDGFRA PDIA3 PECAM1 PGD PGF PGM2 PI16 PIK3IP1 PKD1 PLA2G4A PLA2G7 PLAT PLAU PLAUR PLB1 PLCB1 PLEKHO1 PLG PLIN1 PLXNA4 PLXNB2 PNLIP PNLIPRP1 PODXL2 PON1 PON2 PON3 PPIF PPL PPM1F PPT1 PRDX1 PRDX2 PRDX3 PRDX5 PRDX6 PRG2 PRKD2 PRKRA PRL PROC PROCR PROS1 PRSS2 PRSS8 PSMA1 PSMC3 PSMD1 PSMD5 PSMD9 PSME1 PSME2 PTEN PTGR1 PTP4A3 PTPN1 PTPRB PTPRC PTPRH PTPRS PTS PTX3 PVR PYDC1 PZP RAB11FIP3 RAP1A RASGRF1 RBM17 RBM19 RBM25 RCOR1 REG1A REG1B REG3A REG4 RET RNASE1 RNASE3 RNASE4 RNF168 RNF31 RNF4 RNF43 ROR1 RPE RPL14 RPS10 RSPO1 RSPO3 S100A13 S100P SAP18 SART1 SCGB1A1 SCGB2A2 SDC1 SDC4 SELE SELL SEMA3F SEMA3G SEMA4C SEMA4D SERPINA3 SERPINA5 SERPINC1 SERPIND1 SERPINE1 SERPINE2 SERPINF1 SERPINF2 SERPING1 SERPINI1 SERPINI2 SETMAR SEZ6 SEZ6L SF3B4 SFRP1 SH2B3 SHC1 SHMT1 SIL1 SKAP1 SLAMF1 SLAMF6 SMAD1 SMAD2 SMAD3 SMAD5 SMNDC1 SMOC1 SMPD1 SMPD3 SMPDL3A SNCA SNRPB2 SNX2 SNX9 SOD2 SOST SPAG1 SPINK1 SPINK6 SPINT1 SPP1 SPRR1B SPRY2 SRC SRP14 SSNA1 ST13 ST8SIA1 STAM STAMBP STK4 SUGP1 TAB2 TALDO1 TANK TEK TF TFPI TFPI2 TFRC TGFB1 TGFB2 TGFBI TGFBR2 THBD THPO THTPA THY1 TIGIT TIMD4 TIMP4 TINAGL1 TK1 TLR4 TMEM25 TMPRSS11D TNF TNFRSF11A TNFRSF11B TNFRSF12A TNFRSF1A TNFRSF1B TNFRSF21 TNFSF11 TNFSF12 TNIP1 TP53 TPK1 TPT1 TRAF2 TRAF3 TREH TUBB3 TXN TYMP UBAC1 UBE2L6 UFD1 UGDH UNC79 UROS USP28 VAV3 VCAM1 VCAN VEGFA VEGFB VEGFC VIM VPS28 VPS37A VPS4B VTA1 WDR46 YOD1 YTHDF3 YWHAQ ZFYVE19 ZP3 ZP4

Column: 41588_2025_2449_MOESM4_ESM.xlsx-S5-Protein_group_2_orange
Genes (1407): ABHD14B ABL1 ABO ABRAXAS2 ACAA1 ACADSB ACAN ACE ACHE ACOT13 ACOX1 ACP1 ACP5 ACSL1 ACTA2 ACTN2 ACTN4 ACY1 ACY3 ACYP1 ADA ADAM12 ADAM15 ADAM23 ADAM8 ADAM9 ADAMTS13 ADD1 ADGRB3 ADGRE5 ADH1B ADH4 AFAP1 AGT AHNAK AHNAK2 AHSA1 AIDA AKR1B1 AKR1B10 AKR7L AKT1S1 AKT2 AKT3 ALCAM ALDH1A1 ALDH2 ALDH3A1 ALDH5A1 ALMS1 AMBN AMDHD2 AMFR AMIGO1 AMN AMPD3 AMY2A AMY2B ANGPTL2 ANGPTL7 ANK2 ANKMY2 ANPEP ANXA1 ANXA10 ANXA2 ANXA3 ANXA5 AP1G2 AP2B1 AP3B1 AP3S2 APBB1IP APCS APEX1 APLP1 APOA1 APOA2 APOA4 APOB APOC1 APOD APOE APOH APOL1 APP APPL2 APRT AREG ARFIP1 ARHGAP1 ARHGAP5 ARHGEF1 ARHGEF12 ARID3A ARID4B ARL13B ARTN ASAH1 ASAH2 ASPN ASPSCR1 ASRGL1 ASS1 ATF2 ATF4 ATG16L1 ATOX1 ATP2B4 ATP5F1D ATP5IF1 ATP5PO ATXN2 ATXN3 AXIN1 AZI2 AZU1 B2M B3GAT3 B4GALT1 BABAM1 BACC1 BACH1 BAG3 BAG4 BANK1 BATF BAX BCAM BCAT1 BCAT2 BCL2 BCL2L1 BCL2L11 BCL2L15 BCL7A BCL7B BDNF BECN1 BHMT2 BID BIRC2 BLMH BLOC1S2 BLOC1S3 BLVRB BMAL1 BMP4 BMP6 BNIP2 BNIP3L BOC BOLA1 BRAP BRD1 BRD2 BRK1 BSG BST2 BTC BTD BTLA BTN1A1 BTN2A1 C1QA C1QBP C1QTNF1 C1R C1RL C1S C3 C4BPB C7 CA12 CA3 CACNA1C CACNA1H CACNB1 CACNB3 CACYBP CALB1 CALB2 CALCOCO2 CAMLG CAMSAP1 CASC3 CASP1 CASP10 CASP2 CASP3 CASP7 CASP8 CASP9 CASQ2 CBLIF CBS CBX2 CCAR2 CCDC50 CCL14 CCL17 CCL18 CCL3 CCL4 CCL5 CCL7 CCN1 CCN3 CCND2 CCNE1 CCS CCT5 CD160 CD177 CD2 CD200 CD200R1 CD209 CD244 CD27 CD276 CD28 CD2AP CD36 CD38 CD3E CD40 CD48 CD5 CD55 CD58 CD6 CD63 CD70 CD72 CD80 CD86 CDAN1 CDC25A CDC26 CDC27 CDC37 CDC42BPB CDCP1 CDH1 CDH17 CDH2 CDH5 CDHR1 CDK1 CDKN2D CDON CEACAM21 CEACAM6 CEACAM8 CEBPA CEBPB CELA2A CELSR2 CENPF CEP152 CEP170 CEP290 CES2 CES3 CETN3 CGN CHAC2 CHAD CHCHD10 CHCHD6 CHEK2 CHIT1 CHL1 CHLSN CIAPIN1 CILP CIT CLASP1 CLEC12A CLEC4G CLEC4M CLIC5 CLINT1 CLMP CLNS1A CLSPN CLSTN1 CLTA CLU CMC1 CMIP CNDP1 CNP CNPY2 CNPY4 CNST CNTF CNTN2 CNTN3 CNTN4 CNTN5 COL1A1 COL3A1 COL4A4 COL6A3 COL9A1 COMMD1 COMMD9 COPB2 CORO1A CORO6 COX5B COX6B1 CPA1 CPA2 CPA4 CPAP CPLX2 CPOX CPXM2 CRACR2A CRADD CREB3 CRHBP CRISP3 CRKL CRNN CRTAM CRTAP CRYBB1 CRYGD CRYM CRYZL1 CSF1 CSF1R CSF2 CSF3 CSF3R CSNK1D CSPG4 CST3 CST6 CTF1 CTLA4 CTNNA1 CTRB1 CTRC CTSB CTSC CTSH CTSZ CWC15 CXCL1 CXCL3 DAAM1 DAG1 DAND5 DAPK2 DAPP1 DARS1 DBI DBNL DCBLD2 DCN DCTN1 DCTN2 DCTN6 DCUN1D2 DCXR DDC DDR1 DDX1 DDX25 DDX39A DDX4 DECR1 DEFB116 DFFA DGKA DIABLO DLG4 DLGAP5 DLL1 DNAJB8 DNAJC6 DNAJC9 DNM1 DNM3 DOCK9 DOK1 DPP6 DPY30 DRC8 DRG2 DSG4 DTNB DYNC1H1 DYNLT1 ECE1 ECHS1 ECI2 ECM1 ECSCR EDEM2 EDF1 EGLN1 EIF2AK2 EIF2AK3 EIF4B EIF4E EIF4EBP1 EIF4G1 EIF4G3 EIF5 ELOA ELOB ENG ENOPH1 ENTPD2 ENTR1 EP300 EPCAM EPHA2 EPHA4 EPHX2 EPN1 EPS8L2 ERBB2 ERBB3 ERCC1 ERN1 ERP29 ERP44 ESAM ESPL1 ESR1 EVPL EZR F11 F11R F12 F13B FABP1 FABP3 FABP4 FABP6 FADD FAM13A FAM20A FAM3D FBN2 FBP1 FCER2 FCGR2A FCGR2B FCGR3B FCN1 FCN2 FCRL3 FDX1 FDX2 FEN1 FES FGD3 FGF19 FGF2 FGF20 FGF21 FGF23 FGF3 FGF5 FGF6 FGF7 FGF9 FGFBP1 FGFBP2 FGFR2 FGFR4 FGR FH FIS1 FKBP4 FKBP5 FKBP7 FKBPL FLI1 FLRT2 FLT1 FLT3 FLT4 FMNL1 FOLH1 FOLR2 FOLR3 FOS FOSB FOXJ3 FOXO1 FOXO3 FST FUS FUT1 FUT8 FZD10 GABARAP GABARAPL1 GAD1 GAD2 GADD45B GADD45GIP1 GAL GALNT10 GALNT7 GAMT GAPDH GAS2 GATA3 GBP1 GBP2 GBP6 GC GCHFR GCLM GDF15 GDNF GET3 GFAP GFRA1 GFRA2 GFRA3 GFRAL GGA1 GGCT GGT1 GGT5 GID8 GIGYF2 GIPC2 GIT1 GJA8 GKN1 GLI2 GLRX5 GLYR1 GM2A GMFG GMPR GMPR2 GNPDA1 GNPDA2 GOPC GOT1 GPC1 GPNMB GRIK2 GRIN2B GRK5 GRPEL1 GRSF1 GSAP GSN GTF2IRD1 GYS1 GZMB GZMH HADH HAVCR2 HBQ1 HCLS1 HDDC2 HDGFL2 HEXIM1 HGF HGS HIF1A HIP1 HIP1R HK2 HLA-DRA HMGCL HMGCS1 HNF1A HNRNPK HNRNPUL1 HPGDS HSDL2 HSP90B1 HSPA1A HSPA2 HSPB1 HSPB6 HTR1B HTRA2 ICA1 ICAM1 ICAM3 ICOSLG IDI2 IFIT1 IFIT3 IFNAR1 IFNG IFNL1 IFNL2 IFNLR1 IFNW1 IFT20 IGF1R IGF2R IGFBP4 IGFBP6 IGFBP7 IGFBPL1 IGHMBP2 IGSF21 IL10 IL10RA IL10RB IL12RB1 IL12RB2 IL13 IL15 IL17A IL17F IL17RA IL17RB IL18 IL18BP IL18R1 IL18RAP IL19 IL1A IL1B IL1R1 IL1R2 IL1RAP IL1RN IL2 IL20 IL20RA IL20RB IL21R IL22 IL22RA1 IL24 IL25 IL2RA IL2RB IL31 IL31RA IL32 IL33 IL33R IL4 IL4R IL6 IL6R IL6ST IL7 IL7R ILKAP IMMT IMPA1 IMPACT ING1 INPP1 INPP5J INPPL1 INSL3 INSL5 INSR IQGAP2 IRAK4 ISM1 ISM2 ITGA11 ITGA2 ITGA5 ITGA6 ITGAM ITGAV ITGB1 ITGB2 ITGB5 ITGB6 ITGB7 ITIH3 ITPR1 IVD JAM2 JAM3 JUN KAZN KCNIP4 KCTD5 KDM3A KHK KIF1C KIF20B KIF22 KIR2DL2 KIR3DL1 KIRREL1 KIRREL2 KLB KLF4 KLHL41 KLK1 KLK12 KLK13 KLK3 KLK4 KLK6 KLK7 KLK8 KLRK1 KRT14 KRT18 KRT5 KRT8 KYAT1 KYNU L3HYPDH LACRT LAG3 LAIR1 LAIR2 LAMA4 LAMB1 LAMP1 LAMP3 LAMTOR5 LARP1 LAT LAYN LCP1 LEO1 LEPR LETM1 LGALS1 LGALS3 LGALS3BP LGALS8 LGALS9 LGMN LHB LIF LIFR LILRA3 LILRA6 LILRB1 LILRB2 LILRB4 LIPF LMNB1 LMNB2 LMOD1 LMOD2 LONP1 LRCH4 LRFN2 LRIG1 LRIG3 LRP1 LRP2 LRRC37A2 LSM1 LSM8 LSP1 LTA LXN LY9 LYAR LYN LYPLA2 M6PR MAD1L1 MAEA MAG MAMDC2 MANF MAP1LC3A MAP1LC3B2 MAP2 MAP2K1 MAP2K6 MAP3K5 MAP4K5 MAPK13 MAPK9 MAPKAPK2 MAPRE3 MAPT MARCO MARS1 MATN2 MATN3 MAVS MCEE MDGA1 MDK MECR MED18 MED21 MEPE MESD MET MFAP5 MGMT MIF MINK1 MITD1 MKI67 MLLT1 MME MMP7 MMP9 MNAT1 MOCS2 MORC3 MORF4L1 MPHOSPH8 MPI MPO MPRIP MRI1 MRPL24 MRPL28 MRPL46 MRPL52 MRPL58 MRPS16 MSLN MST1 MSTN MTDH MTHFSD MTIF3 MTPN MTSS1 MTUS1 MYBPC1 MYBPC2 MYH4 MYH7B MYH9 MYL1 MYL11 MYL3 MYL4 MYL6B MYO9B MYOM2 NAA80 NADK NAGA NAGK NAMPT NBN NCAM1 NCF2 NCK2 NCLN NDRG1 NDUFA5 NDUFB7 NDUFS6 NEB NECAP2 NECTIN1 NECTIN2 NECTIN4 NEDD9 NEFL NEK7 NELL1 NELL2 NENF NEXN NFAT5 NFATC3 NFE2 NFIC NFKB1 NFKB2 NFKBIE NGF NGFR NGRN NHERF1 NHERF2 NIT2 NLGN1 NLGN2 NME1 NMI NMNAT1 NMRK2 NOMO1 NOP56 NOS1 NOS2 NOS3 NOTCH1 NPDC1 NPHS1 NPL NPM1 NPPB NPPC NPTN NPTX1 NPTX2 NPTXR NRN1 NRP2 NRTN NRXN3 NSFL1C NT5C1A NTF3 NTF4 NTRK2 NUB1 NUBP1 NUCB2 NUDC NUDT16 NUDT5 NUMB NUP50 NXPH3 OCLN ODAM OMD OPLAH ORM1 OSM OSMR OXCT1 P4HB PACS2 PAG1 PAGR1 PAIP2B PARD3 PARP1 PBLD PCBD1 PCBP2 PCDH12 PCDH17 PCDH7 PCDH9 PCNA PCYT2 PDCD6 PDCL2 PDE5A PDGFA PDGFC PDGFRA PDGFRB PDIA3 PDIA4 PDIA5 PDLIM7 PDRG1 PDZK1 PEBP1 PECAM1 PENK PEPD PER3 PFDN2 PFDN4 PFDN6 PFKFB2 PGA4 PGR PHACTR2 PHLDB2 PHOSPHO1 PIGR PIK3AP1 PIKFYVE PILRA PITHD1 PKD1 PKD2 PLA2G15 PLAU PLAUR PLCB1 PLCB2 PLG PLIN1 PLIN3 PLTP PLXNA4 PMM2 PNMA1 PNMA2 PNPT1 PODXL POLR2A POLR2F POSTN PPCDC PPIB PPIE PPL PPM1A PPME1 PPP1CC PPP1R12A PPP1R12B PPP1R14A PPP1R14D PPP1R2 PPP1R9B PPP2R5A PPP3R1 PPT1 PPY PRAME PRAP1 PRC1 PRDX2 PREB PRELP PRKAB1 PRKAR1A PRKAR2A PRKCQ PRKG1 PRKRA PROS1 PRR4 PRSS22 PRTG PRTN3 PSAP PSAPL1 PSIP1 PSMC3 PSMD1 PSMD5 PSMD9 PSME1 PSME2 PSMG3 PSMG4 PTEN PTGDS PTGES2 PTK7 PTN PTPRB PTPRM PTPRZ1 PTX3 PXN PZP QDPR QPCT RAB10 RAB6A RAB6B RABEP1 RABEPK RALB RALY RANBP1 RANBP2 RANGAP1 RAP1A RARRES2 RASA1 RASSF2 RBKS RBM17 RBM19 RBM25 RBP2 RBPMS RBPMS2 RCC1 RCOR1 RECK REG3A REG3G RELB REN REPS1 RET RFC4 RGL2 RGS8 RHOC RIGI RILP RLN1 RLN2 RNASEH2A RNF149 RNF31 RNF41 ROBO1 ROBO2 ROBO4 RPA2 RPE RPL14 RRM2 RRM2B RRP15 RSPO3 RTKN2 RTN4IP1 RTN4R RUVBL1 RWDD1 RYR1 S100A13 S100A16 S100A3 S100A4 S100P SAP18 SART1 SBSN SCAMP3 SCARB1 SCARB2 SCARF2 SCG2 SCG3 SCGB3A2 SCGN SCIN SCLY SCN2A SCP2 SCRIB SCRN1 SDCCAG8 SDHB SDK2 SEC31A SEL1L SELE SELP SELPLG SEMA7A SEPTIN3 SEPTIN7 SEPTIN8 SEPTIN9 SERPINA1 SERPINA12 SERPINA3 SERPINA5 SERPINA6 SERPINB6 SERPINE2 SERPINF1 SERPINF2 SEZ6L2 SF3B4 SFRP1 SFTPA1 SFTPA2 SH3BP1 SH3GL3 SHC1 SHD SHH SHMT1 SIGLEC10 SIGLEC9 SIRPA SIRPB1 SIRT1 SIRT2 SIT1 SLA2 SLAMF1 SLC12A2 SLC13A1 SLIT2 SLITRK6 SLK SLMAP SMAD2 SMAD3 SMARCA2 SMPD3 SMPDL3B SMTN SNAP23 SNAP25 SNAP29 SNAPIN SNRPB2 SNU13 SNX2 SNX5 SOD3 SORBS1 SORCS2 SORT1 SOX2 SOX9 SPARC SPARCL1 SPART SPINK1 SPINK5 SPINT1 SPINT2 SPP1 SPRR3 SPTBN2 SPTLC1 SRC SRP14 SRPK2 SSB SSBP1 SSH3 SSNA1 ST13 ST3GAL1 ST6GAL1 ST8SIA1 STAM STAU1 STIP1 STK11 STK24 STK4 STOML2 STX16 STX1B STX3 STX4 STX5 STX6 STX7 STX8 STXBP1 STXBP3 SUGP1 SUGT1 SUMF1 SUMF2 SUOX SUSD5 SV2A SYNGAP1 SYT1 TAB2 TADA3 TANK TARBP2 TAX1BP1 TBC1D17 TBC1D23 TBC1D5 TBCA TCL1A TCL1B TCOF1 TCTN3 TERF1 TET2 TFF1 TFPI TGFA TGFB1 TGFBI TGFBR1 TGFBR2 TGM2 TGOLN2 THTPA THY1 TIGAR TIGIT TIPE2 TJAP1 TJP3 TK1 TLR1 TLR2 TLR3 TLR4 TMPRSS15 TMPRSS5 TNF TNFRSF10B TNFRSF10C TNFRSF11A TNFRSF19 TNFRSF1A TNFRSF1B TNFRSF8 TNFRSF9 TNFSF10 TNFSF13 TNFSF14 TNFSF8 TNIP1 TNNI3 TOMM20 TOP1 TOP2B TOR1AIP1 TP53 TP53BP1 TP53INP1 TP73 TPM3 TPP1 TPR TPSAB1 TPSD1 TRAF2 TRAF3 TRAF3IP2 TREM2 TREML2 TRIM24 TRIM25 TRIM5 TSC1 TSLP TSNAX TST TTF2 TTN TTR TUBB3 TWF2 TXK TXLNA TXN TXNDC5 TXNDC9 TXNL1 TXNRD1 TYRP1 UBE2B UBXN1 UFD1 UHRF2 ULBP2 UNC5D UNG UPB1 UROD USO1 USP8 VAMP5 VAMP8 VASH1 VASP VAT1 VAV3 VCAM1 VCPKMT VEGFA VEGFB VEGFC VIM VNN1 VNN2 VPS4B VSIG2 VSNL1 VTA1 VTI1A VWA1 VWC2L WASF1 WASF3 WASHC3 WASL WFDC2 WFIKKN1 WIF1 WWP2 XCL1 XRCC4 YAP1 YES1 YJU2 YWHAQ YY1 ZBP1 ZCCHC8 ZFYVE19 ZNF830 ZNRD2 ZNRF4

Column: 41588_2025_2449_MOESM4_ESM.xlsx-S5-Protein_group_3_purple
Genes (522): ABL1 ACTA2 ACVRL1 ADA ADA2 ADAM23 ADAMTS15 ADCYAP1R1 ADGRD1 ADGRG1 ADM ADRA2A AFM AGR2 AGT AK1 AK2 ALDH2 AMPD3 APCS APOA4 APOH APRT AREG ASGR1 ASGR2 ATRN AXIN1 AXL B2M BCL2 BCL2L1 BCL2L11 BCR BDNF BGLAP BID BLMH BMP10 BMP4 BMP6 BMPER BST1 BTC BTD C1QA C1QTNF9 CA14 CA8 CACYBP CALCA CALCB CALY CANT1 CASP10 CASP8 CCDC80 CCL11 CCL13 CCL14 CCL15 CCL17 CCL18 CCL2 CCL20 CCL21 CCL22 CCL23 CCL24 CCL25 CCL26 CCL28 CCL5 CCL7 CCL8 CD14 CD160 CD1C CD22 CD274 CD33 CD36 CD38 CD3D CD3E CD3G CD4 CD5 CD72 CD74 CD79B CD80 CD83 CD8A CDA CDC123 CDH1 CDH2 CDH3 CDH4 CDH5 CDH6 CGA CHAD CHI3L1 CHRDL2 CLC CLEC4C CLEC4D CLEC6A CLEC7A CLGN COCH COL15A1 COL18A1 COL2A1 COL3A1 COL4A1 COL4A4 COL6A3 COL9A1 COL9A2 COMP CPA2 CRIM1 CRIPTO CRISP2 CRLF1 CSF2 CSF2RB CSF3 CSF3R CST5 CTF1 CTNNA1 CTSB CTSC CTSF CTSH CTSL CTSO CTSS CTSV CTSZ CX3CL1 CXCL1 CXCL10 CXCL11 CXCL12 CXCL13 CXCL14 CXCL17 CXCL3 CXCL5 CXCL6 CXCL9 CYB5R2 DCN DCTD DCTPP1 DENR DHODH DMP1 DOK1 DPP4 DPP7 DSC2 DTYMK DUT EDDM3B EDF1 EDIL3 EDNRB EFEMP1 EFNA1 EFNA4 EFNB2 EGF EGFR EIF2S2 EIF4G1 EIF5 EIF5A ENDOU ENPP5 ENTPD2 ENTPD5 ENTPD6 EPGN EPHA1 EPHA2 EPHA4 EPHB4 EPHB6 ERBB2 ERBB3 ERBB4 EREG EXOSC10 F2 F3 FADD FAS FASLG FBLN2 FCER1A FCGR2B FCGR3B FETUB FGF2 FLT3 FLT3LG FN1 FNDC1 FSHB FST FSTL3 FZD10 GAL GC GCC1 GCG GCNT1 GDF15 GDF2 GDNF GHRHR GHRL GIMAP8 GIP GIPR GLP1R GLRX GMPR GNAS GNGT1 GNLY GOT1 GP1BA GP1BB GP5 GP6 GPC5 GPHA2 GUCY2C GUK1 HBEGF HCLS1 HDAC9 HDGF HJV HLA-A HLA-E HSPG2 HTR1A HTR1B HYOU1 ICAM1 ICAM2 ICAM3 ICAM5 ICOSLG IDUA IFNG IFNGR1 IFNGR2 IGF1R IL12B IL12RB1 IL12RB2 IL15 IL15RA IL16 IL17D IL2 IL21R IL2RA IL2RB IL3 IL5 IL5RA IL6 IL6R IL7 IL7R IL9 INHBB INHBC INSL5 INSR ITGA11 ITGA2 ITGA5 ITGA6 ITGAL ITGAM ITGAV ITGB1 ITGB2 ITGB5 ITGB6 ITGB7 ITIH1 ITIH4 ITPA JCHAIN KAZALD1 KCNC4 KIR2DL3 KIR3DL1 KIR3DL2 KIRREL2 KIT KITLG KLRC1 KLRD1 KYNU LAG3 LAIR1 LAMA1 LAMA4 LAMB1 LBR LECT2 LEPR LHB LIFR LILRA2 LILRA4 LILRA5 LILRA6 LILRB1 LILRB2 LILRB4 LILRB5 LPO LRP11 LTBP2 LYAR LYN MAEA MCAM MEP1A MEP1B MERTK MET MFGE8 MIA MME MMP1 MMP10 MMP15 MMP3 MMP8 MMP9 MNDA MPIG6B MSLN MST1 MSTN MUC2 NAMPT NAPRT NBL1 NCLN NDRG1 NEO1 NGFR NID1 NID2 NME1 NME3 NMNAT1 NMRK2 NOMO1 NOP56 NOTCH1 NOTCH2 NPR1 NPTN NPY NT5C NT5C1A NT5C3A NT5E NTF3 NTF4 NUDT16 NUDT2 OLR1 OSCAR OTOA PAPPA PDCD1 PDCD1LG2 PDE1C PDE4D PDE5A PDGFA PDGFB PDGFC PDGFRA PDGFRB PDIA3 PEAR1 PENK PF4 PGM2 PI3 PIGR PKLR PLA2G15 PLG PM20D1 POMC PON2 PPBP PPY PRCP PRG2 PRG3 PRUNE2 PSAPL1 PSPN PTH PTH1R PTPN6 PTPRB PTPRC PTPRK PTPRM PYY RANBP1 RASA1 RBM19 RCC1 REG3A RETN RGMA RGMB RGS10 RGS8 RIGI RLN1 RNASE4 RNASET2 RPL14 RPS10 RRM2 RRM2B RRP15 S100A14 SCGB1A1 SCN2B SCT SDC1 SDC4 SELENOP SEMA4D SEMA6C SERPINA9 SH2B3 SIAE SIRT5 SKAP2 SKIC2 SNU13 SORT1 SPON1 SRP14 ST6GAL1 STAT2 STAT5B STC2 STEAP4 SUSD1 SUSD4 TAP1 TCN1 TCN2 TG TGFA TGFB1 TGFBR1 TGFBR2 TGFBR3 TGM2 THBS2 THBS4 TIMD4 TIMP2 TIMP3 TNC TNFAIP2 TNFRSF10A TNFRSF10B TNFRSF13B TNFRSF13C TNFRSF17 TNFSF13 TNFSF13B TNN TNR TNXB TPD52L2 TPMT TPP1 TPPP3 TSHB TWF2 TXK TYMP UHRF2 UXS1 VIPR1 VIT VWF WDR46 XCL1 YES1 YOD1 ZBTB17
